Source: Rummagene, which extracts columns of genes from supplementary tables. Genes are given as human symbols even where the study used another organism, and not in the table's order.

Genes (22): ADAR APOBEC3G CH25H IFIT1 IFIT2 IFIT3 IFITM1 IFITM2 IFITM3 ISG15 ISG20 MICA MICB MX1 MX2 OAS1 OAS2 OAS3 OASL PML SP100 TRIM5
Column: v1.xml-Table_2-ISG

Paper: PMC7362904
